Source: Rummagene, which extracts columns of genes from supplementary tables. Genes are given as human symbols even where the study used another organism, and not in the table's order.

Genes (40): TREM2, EPHA1, TSPAN14, SLC24A4, ABCA7, GRN, APP, SPI1, SHARPIN, SORL1, APOE, CD2AP, CASS4, CLU, HS3ST5, REXO1, ADAMTS4, BIN1, CTSB, COX7C, RASGEF1C, LILRB2, ACE, ECHDC3, DOC2A, APH1B, CR1, PLCG2, ADAM10, KAT8, SEC61G, FERMT2, ANK3, TMEM106B, RHOH, MAPT, JAZF1, IDUA, INPP5D, PICALM
Column: 41380_2023_2089_MOESM2_ESM.xlsx-S2a-Locus
Caption: Supplemental Tables

Genes (44): CTSB, MME, FERMT2, APP, REXO1, TRANK1, CLU, EPHA1, SEC61G, CD2AP, RASGEF1C, VWA5B2, INPP5D, PLCG2, ABCA7, SPI1, CASS4, TPCN1, IDUA, DOC2A, BIN1, PICALM, ECHDC3, ADAMTS4, SNX31, TREM2, FBXO33, TSPAN14, LILRB2, SHARPIN, WDR81, APH1B, ADAM10, APOE, COX7C, HS3ST5, SORL1, KAT8, CR1, ACE, KANSL1, SLC24A4, TMEM106B, ANK3
Column: 41380_2023_2089_MOESM2_ESM.xlsx-S2b-Locus
Caption: Supplemental Tables

Genes (51): COX7C, APP, GRN, MAPT, PLEKHA1, LILRB2, ADAM10, SPI1, ECHDC3, CTSB, TREM2, APH1B, KAT8, PLCG2, SNX31, ACE, TMEM106B, RHOH, ADAMTS4, VWA5B2, FBXO33, HS3ST5, FERMT2, TSPAN14, BIN1, TRANK1, RASGEF1C, IDUA, MME, TSPOAP1, TPCN1, APOE, CR1, SLC24A4, INPP5D, EPHA1, CD2AP, ANK3, ADAMTS1, REXO1, PICALM, SORL1, CASS4, WDR81, UMAD1, SHARPIN, MAF, SEC61G, DOC2A, CLU, ABCA7
Column: 41380_2023_2089_MOESM2_ESM.xlsx-S2c-Locus
Caption: Supplemental Tables

Genes (12): GOLGA4, ABCF3, LRRFIP2, VWA5B2, TRANK1, EIF2B5, ABCC5, AP2M1, CLCN2, ALG3, DVL3, ITGA9
Column: 41380_2023_2089_MOESM2_ESM.xlsx-S3-Gene
Caption: Supplemental Tables

Genes (38): APP, CASS4, DOC2A, REXO1, CR1, JAZF1, RHOH, LILRB2, ABCA7, ECHDC3, TMEM106B, TREM2, CD2AP, HS3ST5, SORL1, EPHA1, PICALM, PLCG2, KAT8, ACE, IDUA, SEC61G, RASGEF1C, APH1B, GRN, ADAMTS4, INPP5D, SHARPIN, ANK3, CTSB, BIN1, ADAM10, ICA1L, FERMT2, COX7C, CLU, SLC24A4, TSPAN14
Column: 41380_2023_2089_MOESM2_ESM.xlsx-S4-Locus
Caption: Supplemental Tables

Genes (70): PPP4C, IDUA, TAOK2, HS3ST5, CLU, SLC26A1, ADAM10, TSPAN14, ADAMTS4, KAT8, TMEM219, MINDY2, ABI2, TREM1, SLC24A4, REXO1, PLCG2, FIMP1, ACE, BCKDK, SCIMP, CR1, NBEAL1, FAM117B, WDR12, CARF, DGKQ, FCER1G, JAZF1, PPOX, MADD, CTSB, SPI1, MS4A6A, B4GALT3, PLEC, FERMT2, TLCD3B, GRN, INPP5D, APP, UFC1, KLF16, EPHA1, CASS4, ICA1L, SORL1, APH1B, SPATC1, ALDOA, DEDD, TMEM106B, ANK3, LILRB2, CYP20A1, SHARPIN, PSMC3, PRSS36, ABCA7, DOC2A, ATP8B3, TREML2, RHOH, LILRB5, RAPSN, CD2AP, INO80E, GDPD3, RASGEF1C, SLC39A13
Column: 41380_2023_2089_MOESM2_ESM.xlsx-S4-Symbol; 41380_2023_2089_MOESM2_ESM.xlsx-S4-Gene
Caption: Supplemental Tables

Genes (68): COX7C, FOXF1, KAT8, ADAMTS1, NCK2, TMEM106B, CTSB, MME, ABI3, INPP5D, ANKH, SPI1, MAF, TSPAN14, PTK2B, RHOH, SNX1, FERMT2, PRKD3, RBCK1, TSPOAP1, SLC24A4, JAZF1, SCIMP, EPHA1, CD2AP, WDR81, SORT1, EPDR1, CTSH, LILRB2, PLEKHA1, HS3ST5, MAPT, IL34, ADAM10, IDUA, BLNK, APH1B, TNIP1, PLCG2, SIGLEC11, APP, ICA1, CASS4, ABCA7, ACE, REXO1, BIN1, CLU, SHARPIN, GRN, ECHDC3, ADAM17, TREM2, ANK3, ABCA1, DOC2A, SPPL2A, SEC61G, CR1, MYO15A, TPCN1, SLC2A4RG, RASGEF1C, SORL1, UMAD1, PICALM
Column: 41380_2023_2089_MOESM2_ESM.xlsx-S5-Locus
Caption: Supplemental Tables

Genes (67): SORL1, ADAMTS1, PLEKHA1, PRKD3, PRDM7, TREM2, SNX1, PLCG2, ECHDC3, EPHA1, ABCA7, IL34, KAT8, LILRB2, WDR81, ACE, RHOH, SIGLEC11, ADAM17, ANK3, SORT1, SPPL2A, MAF, IDUA, COX7C, TSPAN14, RBCK1, FERMT2, JAZF1, NCK2, CLU, MME, APP, UMAD1, DOC2A, PICALM, APH1B, SLC2A4RG, INPP5D, ABCA1, PTK2B, REXO1, NME8, CASS4, SEC61G, HS3ST5, MYO15A, GRN, BLNK, TPCN1, RASGEF1C, TMEM106B, CTSH, WDR12, MAPT, ANKH, CTSB, FOXF1, ABI3, CR1, CD2AP, ADAM10, SHARPIN, BIN1, TNIP1, ICA1, TSPOAP1
Column: 41380_2023_2089_MOESM2_ESM.xlsx-S5-Locus_name_Bellenguez_et_al_2022
Caption: Supplemental Tables

Genes (9): GRN, INPP5D, BIN1, RHOH, ABCA7, CTSB, SLC24A4, ECHDC3, APH1B
Column: 41380_2023_Article_2089.nxml--Locus
Caption: and major histocompatibility complex (MHC) regions were fine-mapped to a credible set of ≤ **2**  Fine-mapping results for all SNPs with a posterior probability (PP) > 0.8BIN1INPP5DRHOHCTSBECHDC3SLC24A4APH1BFAM157C/PRDM7GRNABCA7

Paper: PMC10615750
